Gene lists read by software from the paper's tables and supplementary files (Rummagene). Names were converted to human gene symbols, whatever the organism studied; row order is not kept.

Genes (61): TNFRSF11B, CX3CL1, IL7R, IL15RA, MUC5AC, IL13RA2, TNFRSF1B, IL23A, IL6R, MUC2, IBSP, GAPDH, CXCL12, ASPN, IL4R, CXCL9, CSF2, CCL7, CXCL2, IL1A, CXCL8, IL27RA, CXCL6, CSF3, ADAMTS5, BMP3, CXCL3, CCL20, ZP4, CCL2, IQGAP2, IL34, IL32, TNFSF15, CHI3L2, TAFA5, OAS2, TNFSF18, TNF, CXCL5, CCL11, SAA2, IL1R1, CXCL11, IL15, ARMH4, IL6, TNFRSF6B, TNFRSF18, IL1B, TNFRSF9, IL12RB1, CXCL16, LCN2, WSCD2, TXNIP, NTRK3, CXCL10, CCL5, NPR3, CXCL1
Column: 12868_2022_728_MOESM1_ESM.xlsx-Sheet1-Unnamed_2
Caption: Aliquots (**1**)  Additional file 1: Table S1. Primers used for RT-qPCR in this study

Genes (769): NGFR, PARP14, STC1, TRPM2, ITGA5, PCDHA12, IL15RA, RILP, IL4R, MLPH, C3, NFKB2, SAT1, ZC3H12A, UBA7, CD68, CYP1A2, SOD2, H3C14, PDGFA, EBI3, LGALS3, TRAF3IP3, RASSF5, CDKN2B, RNF144B, KCNMB1, JUNB, DDIT4, B4GALT1, RHBDF2, ICAM5, GPR139, RAC2, IER3, PECAM1, FICD, DNAJB9, CDX1, LAMA1, IFIT2, HTR2A, TXNIP, CXCL3, CXCL9, CBLN3, ADGRF4, CXCL6, UGCG, NAMPT, C1R, RPL14, GBA1, MMP13, LRRC15, TAP1, NELL2, FGF18, GIMAP8, ONECUT2, SLC3A2, HLA-F, IL1A, APOL6, ST8SIA5, CD274, PI3, IL4I1, IFI44L, ECM1, EGR2, RENBP, EPHB6, SLC16A3, EPHA4, HAS3, MMP3, IRAK3, IFIT3, PRRG4, PML, SBK1, CACNA1C, JPH1, MICALL2, SP100, WNT5A, IL27RA, SORBS2, MUSK, PRG4, VEPH1, CLDN1, ADM, TMEM35B, NTRK3, CNIH3, S1PR1, CEMIP2, COL16A1, ADAMTS4, PAPPA, CD44, ABI3, EPHB1, CD82, EXOC3L4, PTGS2, RSAD2, GIMAP2, DDO, ART4, ZNF20, RIN2, CARD16, LPCAT2, FTH1, SAMD9L, UTY, CX3CL1, IL32, NR0B1, TRIB3, SHROOM2, LIF, OAS2, DEPP1, ASS1, RIPOR3, MGLL, CFB, RASSF8, C1QTNF1, SERPINA1, NFE2L3, IGF2BP1, DAZL, PSMB9, ACHE, NOTCH1, SLC18A2, SPHK1, IGSF21, HLA-B, BMP3, UPP1, C2, ABCC8, ANK1, NFKBIZ, EDEM1, PLAU, ASIC4, SP140, PHLDA2, GBP5, NPAS2, NKX3-1, CSF3, IL6, NFKBIE, CHI3L1, EFCAB6, BCL2A1, ADM2, DAXX, MYO1D, HS6ST3, ATF3, ECSCR, PRSS36, BACE2, TRABD2A, SAA1, DIO3, SELE, EMILIN3, SH3RF2, EGLN3, SOCS3, SPDYE10, ART1, BST2, CRISPLD2, PRKAR2B, ARHGEF3, TEX15, FLT3LG, KIRREL2, NLRC5, NPIPA7, COL6A3, MAPK4, TNIP1, PSMB8, SYT12, TNFRSF6B, FGD6, TLR2, BDKRB2, AKNA, ADAMTS1, CD34, HRH1, ABCC3, FRMPD1, HIF3A, IQGAP2, SYNPO2, SLC39A14, BRINP2, NFKBIA, ABCA1, TNFAIP6, BMPER, C6orf58, CHST1, IL1R1, ADGRE5, EVA1A, ACSL5, PTGES, HLA-C, SERPINA10, PDZK1IP1, DPP4, PCK2, ERRFI1, HECW1, FOSL1, CAMK1G, KRT7, CCL5, RASSF2, FOSL2, ADAMTS2, GBP2, PNKD, UST, ERAP1, NINJ1, RBM47, ULBP1, KCNQ3, COL6A2, IGFN1, ABCA6, IL34, RRAD, FUT9, FCAMR, EPB41L2, SPATA13, CDH13, LPCAT1, BASP1, SLFN5, CMKLR1, SYNJ2, UBD, MYH2, IDO1, SDC4, CUX2, RUNX1, ANO9, ECEL1, DGKK, CYP1A1, LMO3, ESM1, PDIA4, ABI3BP, SARDH, HAS2, TNFSF15, IFI30, IFI16, NXPH4, CFAP299, UAP1L1, TRIM29, C1RL, CCL2, PSTPIP2, TSPAN10, ABCD2, IFI6, AMPD3, IFI35, SERPINA6, NLRC3, TMEM121B, SLC7A11, CIMAP1B, LRP1B, SLC24A2, NOS1AP, BHLHE41, AQP10, RBP1, ST3GAL1, NNMT, NMU, TMEM158, RGS7, DISP3, TLR3, IGFBP7, HS3ST3A1, PGBD5, TMSB15A, IFITM1, GPR37L1, HMGB1, RIPK4, ROBO4, ST8SIA2, SPRY1, BOK, CASP1, STMN4, P4HA2, ATP10B, TRIM22, PARP10, LAMB3, DHCR24, TUBA1A, SCN1B, LAIR1, PLA2G4C, SCN1A, CABP7, SAA2, TPSB2, ICOSLG, FAM186B, MTSS1, RAB42, SDF2L1, ADAM8, VEGFA, SLCO2A1, BDNF, ADORA2A, ITGA2, CD24, ETV7, GLIS3, S100A3, HMOX1, HEG1, ITGB2, MRAP2, CYP27A1, MUC5AC, IL15, ICAM1, CHI3L2, PLEKHG6, MMP12, CH25H, DCC, CBR3, PTGDR, TRIM47, PLXNC1, IFIH1, COL27A1, WSCD2, NPR3, CD74, MEGF10, MID1, PAPSS2, CSF2, TLR7, APOL3, NCEH1, APOL1, MICB, EGFL6, SMOX, IL1B, FAS, PIEZO1, NPHS1, PHF11, FIBIN, GPR39, CNTN3, RNLS, LTB, SESN3, TUBA4A, INHBE, ELAVL2, TYMP, CASP4, TPSD1, CXCL1, SERPINE1, STEAP3, SLC1A4, HECW2, TCIM, SLC22A4, CLDN11, CEBPB, PLCXD3, BUB1B, C16orf89, HERPUD1, HSPA5, TYRP1, TNFRSF18, KCNJ2, FLT1, ELF3, CALB1, IL23A, SCML4, MT2A, TBCEL-TECTA, CFAP107, JAM2, DDIT3, CCN3, SQSTM1, CITED4, LRRC4, INS-IGF2, TSPAN11, SLC18A1, SLC12A8, MAP3K5, GPRC5A, CXCL2, KY, IL13RA2, CDCP1, AIM2, KLHDC7B, ARRDC3, SLC39A8, DDX60, SALL1, PMAIP1, TAGLN3, GDF15, ENHO, CTSS, PAPLN, P4HA3, ADARB2, TRIL, SLC7A5, TMEM140, NEUROG2, KLF5, THEMIS2, ACP5, OSMR, VCAM1, CCL7, BIRC3, PLLP, WNK2, NTSR1, CCL20, ARL4C, OLFML2A, NTM, CHAC1, SLC15A3, PLA2G4A, SLC28A3, MILR1, PDLIM4, SDCBP, COL13A1, SAPCD2, ERAP2, IKBKE, C11orf87, NEURL3, TRIM63, BHLHA15, FLVCR2, ADAMTS5, ADGRE1, IL12RB1, CRELD2, PLAAT4, PID1, ID4, IRF1, GEM, RTN4RL2, CYP26B1, PHLDA1, ASCC1, MMP14, RGS3, CXCL11, NT5C1A, RND1, IRF7, LRRC55, GFPT2, GLB1L2, COLEC10, ZNF488, GP1BA, MTHFD2, GBP4, TNF, SLITRK1, FKBP11, MPPED2, C4B, ALKAL2, SLC6A9, LRFN2, VDR, LAMC2, SESN2, PFKFB3, OSGIN1, A4GALT, PIWIL4, CXCL10, BEST1, ASPN, PTX3, SLC7A3, ARRDC2, PPP1R15A, COL7A1, WARS1, RASEF, PDGFC, NMI, RIGI, MLKL, SERPINB8, PTGDS, HTR1D, TNFRSF1B, ANKRD22, TAPBPL, ATP2B2, PIM2, ITGA11, OPTN, CFAP43, IL6R, KCND3, RFLNB, TNIP3, CNTNAP1, IGFBP3, FMO3, SOCS1, SLC2A3, OR10AC1, INSYN2B, CCDC71L, HEPACAM, MMP1, HLA-E, CXCL5, MKI67, HLA-A, FILIP1L, PPP4R4, KIRREL3, PRRX1, ACSS1, IBSP, FNDC3B, OASL, CASP10, TRPV2, HSD11B1, MAP3K8, MSC, SGK1, TMEM239, MYCT1, MX1, UTS2, NFKB1, B2M, EMP1, KLF4, E2F2, STAT5A, ARHGAP11A, GNA15, SCRT2, PLD1, RTP4, RRAS, NPTX1, TFPI2, RAG2, THBS1, ICAM4, LPAR1, XAF1, IGDCC3, LRIG1, COL17A1, C2CD4B, CLSTN2, BCL3, MX2, DRAM1, SECTM1, LOC102723996, DENND2D, CHN2, BATF2, ARMH4, TREX1, NRROS, CDH23, SGK3, USP18, TMEM51, PLSCR1, ISG15, MANF, MMP9, SPSB1, RARRES1, C1S, IL1RN, STC2, HERC5, PIGR, SLC2A6, IL7R, NUAK2, STEAP2, C9orf85, MMP10, PTGIS, CXCL12, GCNT3, SPOCD1, ALDH1L2, CSF1, TNFRSF11B, SOD3, NR4A2, CA12, WIPI1, VNN1, ITGA1, TNFAIP3, ASNS, ZMAT4, TUBB4A, SLC43A3, SLC12A7, IGF2, TNFRSF9, DAAM2, RASD2, LYPD1, ARHGAP36, RELB, CCDC88C, SYTL2, FST, HAPLN3, MT1X, RCSD1, CXCL8, SNCAIP, TAPBP, ZP4, IRAK2, SACK1G, LAMP3, TNFAIP2, DDR1, KIT, CPNE7, VASH2, MT1E, DHRSX, CEMIP, GDF10, SULF2, GREM1, SIRPA, BCL6, TRAF1, ZNF730, EFR3B, GBP3, SLC43A2, DNAJC3, FAP, CMPK2, TNFSF18, BDKRB1, NPPA, TLCD1, CXCL16, ELFN1, FLRT3, MSX1, CHST8, PLAUR, BHLHE40, KRT86, MPP4, TNN, KCNQ2, FAM3C, SELPLG, MUC2, CADPS2, ARHGAP9, C11orf96, RASL11B, IFIT1, MEOX1, CALCB, TDO2, PTGS1, COL15A1, IFITM3, GRIK4, SLC41A2, RIPOR2, TMC6, HMX1, TAFA5, RAB3C, IP6K3, SEMA6A, P3H2, TPSAB1, LURAP1L, CEACAM1, SQOR, LCN2, CHRNA7, CCL11, TIGD1, NLRP3, HS3ST3B1, SYTL5, MMP28, COL26A1, PARP12, HUNK, SOX11, G0S2, CEBPD, STEAP1, DOCK10, TAP2
Column: 12868_2022_728_MOESM2_ESM.xlsx-新发现mRNA改名-Transcriptional_landscape_of_human_neuroblastoma_cells_in_response_to_SARS-CoV-2
Caption: To better understand the pathogenic mechanism by which SARS-CoV-**2**  Additional file 2: Table S2. Differentially expressed mRNAs (Control vs Infection)

Genes (765): RIPOR2, ZNF20, GBP4, STEAP1, HLA-A, RASD2, DPP4, FLT3LG, FMO3, LPCAT2, SESN3, ITGA5, TRAF1, ABCC8, CEACAM1, CD82, STMN4, JPH1, BEST1, CFB, ST8SIA5, NFKB2, CACNA1C, TRAF3IP3, RIGI, NMU, UBD, DHCR24, ELFN1, ACSL5, FAP, SCN1A, HTR2A, CD68, IRAK2, GREM1, PTGDR, TMEM158, COL6A2, MSX1, CUX2, IP6K3, NCEH1, SLC16A3, UTY, LPCAT1, SDF2L1, COL16A1, MSC, RASSF5, HAS3, MPP4, C11orf96, HEG1, TLR3, TNFAIP6, C4B, SELPLG, MMP1, ICAM1, PLAAT4, MYCT1, HS3ST3B1, SOCS1, GBP2, PTGDS, TAGLN3, LTB, HMOX1, C2, GPR39, C9orf85, LRRC55, CXCL9, CXCL2, ONECUT2, NPR3, ABCA6, ITGA1, KCNJ2, SOX11, PTGES, MUSK, BASP1, RSAD2, LGALS3, DEPP1, DGKK, HAS2, GBA1, TRIB3, GFPT2, ID4, TRPV2, TRIL, ZMAT4, HAPLN3, FAM186B, PLAUR, AIM2, NLRP3, BDKRB1, EPB41L2, MMP9, CHRNA7, SLC43A3, SERPINA6, CITED4, DAZL, TAP2, PLA2G4A, ESM1, SERPINE1, IL34, SOD3, TRABD2A, RPL14, SLC39A14, TLR7, SYT12, SOCS3, TLCD1, ST8SIA2, NINJ1, PTGS1, STEAP3, PI3, DOCK10, ADM, B4GALT1, HERC5, CASP10, PIGR, MUC2, ARHGEF3, ATP2B2, CDCP1, CEMIP, HSPA5, ERAP1, CD274, CSF2, CARD16, EFCAB6, TMEM239, IL1RN, SLFN5, TPSAB1, XAF1, IGSF21, LURAP1L, COL15A1, RFLNB, RASL11B, KLF4, ADAMTS4, PRSS36, COL13A1, PID1, EVA1A, RENBP, PLAU, SP100, CEBPB, PIEZO1, ADGRF4, ICAM4, UST, FNDC3B, IL6, CLSTN2, TNIP3, COL27A1, CFAP299, CH25H, TSPAN11, CFAP107, PIM2, LRIG1, LYPD1, ANK1, SAA1, NFKBIE, NXPH4, CCDC88C, CXCL12, OPTN, NELL2, CD44, MUC5AC, BCL2A1, SACK1G, PPP1R15A, PFKFB3, IL1B, JAM2, STC1, C1RL, P4HA3, C6orf58, LRRC15, KLF5, SLC43A2, CBLN3, ADARB2, ABCD2, H3C14, TMEM121B, BEND2, TNFSF18, S1PR1, NAMPT, RARRES1, COLEC10, ASIC4, IBSP, PARP10, CXCL8, NGFR, FILIP1L, SQOR, SPHK1, TNN, GBP5, GPR139, TEX15, DHRSX, RCSD1, TNFRSF18, GBP3, ACHE, CFAP43, G0S2, KCNQ3, TUBA1A, SYTL2, COL26A1, RGS3, ABCC3, SULF2, GEM, DENND2D, ABI3, HLA-C, TUBA4A, DNAJC3, UTS2, MMP10, ENHO, BHLHE40, WNK2, PNKD, BMP3, PHLDA1, PAPLN, ADGRE5, NPAS2, HLA-B, CCDC71L, PTX3, CDKN2B, GPRC5A, PGBD5, STC2, PRKAR2B, CA12, PLCXD3, NFE2L3, OSGIN1, RRAD, PSTPIP2, LAMA1, TUBB4A, SIRPA, VNN1, CHI3L1, LRP1B, PMAIP1, SERPINB8, MEGF10, HIF3A, IRF1, B2M, EGR2, RAB3C, SLC18A2, TYMP, ZP4, ATF3, IL1A, IFIT3, FAM3C, ELAVL2, TREX1, NNMT, BRINP2, TNIP1, NTSR1, DAXX, WNT5A, CHST8, CD74, TDO2, JUNB, TYRP1, SAT1, IL4I1, ALDH1L2, SLC18A1, SORBS2, IL4R, PLEKHG6, BUB1B, NMI, SALL1, TNFAIP3, PRG4, SLC2A6, EDEM1, ARHGAP11A, EMILIN3, IFIT1, ADAMTS5, MKI67, IFI6, GIMAP8, ICAM5, CABP7, HMGB1, SCRT2, FOSL2, EMP1, IRF7, EGLN3, UGCG, RAB42, MMP12, SLC1A4, KLHDC7B, RBP1, HECW2, CYP1A1, ALKAL2, NRROS, MMP13, PPP4R4, ITGA11, ROBO4, BACE2, EXOC3L4, RNLS, IL7R, C3, A4GALT, FGF18, IRAK3, DDR1, ADORA2A, RAG2, SLC6A9, IGFBP3, GDF15, ZNF488, SLC24A2, ULBP1, GP1BA, GIMAP2, KCNQ2, HTR1D, HUNK, OASL, SARDH, MAP3K5, INS-IGF2, SLC3A2, SGK1, HLA-F, P4HA2, NPTX1, IKBKE, ECSCR, PDIA4, TNFRSF9, BMPER, RTP4, CRELD2, CALB1, LAIR1, TPSD1, EBI3, ADM2, IER3, FAS, ARHGAP36, IL32, PDGFA, IQGAP2, ARL4C, CBR3, BDNF, NR0B1, STAT5A, IL15, CD24, PTGS2, SLC22A4, MID1, GLIS3, IFI16, MMP14, PDLIM4, SLC28A3, BHLHA15, SLC12A8, MTHFD2, CALCB, MICALL2, SAPCD2, GRIK4, CXCL11, RELB, HS3ST3A1, TAPBPL, FLVCR2, RUNX1, SECTM1, SEMA6A, SPOCD1, CDX1, NKX3-1, BCL3, RIPOR3, RASSF2, FIBIN, ITGB2, DDIT3, BHLHE41, SLITRK1, SDCBP, SELE, SHROOM2, COL6A3, RBM47, MAP3K8, WIPI1, FST, FKBP11, GDF10, TFPI2, RRAS, HLA-E, INHBE, C1QTNF1, CXCL1, BOK, HRH1, MX2, MGLL, ANO9, PLD1, CCL2, TNF, TNFSF15, SMOX, EPHA4, PLSCR1, TNFRSF1B, FICD, PAPPA, SYNPO2, GPR37L1, LMO3, THEMIS2, FGD6, UAP1L1, MEOX1, MLPH, VASH2, RAC2, HERPUD1, RILP, LIF, FRMPD1, FTH1, NPHS1, CXCL3, ASS1, ACSS1, OAS2, IFIH1, TAPBP, FLT1, C16orf89, ANKRD22, BST2, ABCA1, PRRG4, CCL20, SAMD9L, HSD11B1, NFKBIA, IFI30, CLDN1, CTSS, CASP4, NR4A2, DDIT4, LPAR1, MILR1, S100A3, ASCC1, NLRC5, EFR3B, SYTL5, CXCL6, WARS1, IFI35, KRT7, LAMC2, VEGFA, DDX60, CXCL10, ARHGAP9, E2F2, RASSF8, SLC15A3, ARRDC3, MYO1D, SNCAIP, AMPD3, ATP10B, PLLP, STEAP2, AQP10, TNFRSF6B, DAAM2, BIRC3, CSF3, ICOSLG, PAPSS2, CHST1, USP18, IL23A, IL15RA, HMX1, MYH2, NLRC3, MTSS1, LAMB3, IGFBP7, DCC, ITGA2, CLDN11, CMPK2, PLA2G4C, NEUROG2, HEPACAM, ISG15, SLC7A11, ECEL1, CRISPLD2, IL1R1, ASNS, BCL6, PSMB8, TRPM2, PCDHA12, COL17A1, ADAMTS1, SLC7A5, FLRT3, CMKLR1, ARMH4, P3H2, LOC102723996, TRIM47, HS6ST3, NFKB1, AKNA, PML, PIWIL4, RGS7, CD34, CX3CL1, IL13RA2, APOL1, TCIM, SLC41A2, CHI3L2, ART1, GNA15, CADPS2, SH3RF2, C11orf87, MANF, IFIT2, NFKBIZ, MX1, SDC4, VDR, PHLDA2, VCAM1, OSMR, PDZK1IP1, DISP3, ERRFI1, CDH13, MT1X, C2CD4B, CAMK1G, ZNF730, MPPED2, MLKL, CCL5, TIGD1, CXCL16, NOTCH1, THBS1, LAMP3, PHF11, GLB1L2, LCN2, SLC2A3, ART4, SPATA13, ELF3, NEURL3, EPHB1, NPPA, TSPAN10, MMP28, CHAC1, MRAP2, OLFML2A, NPIPA7, SLC39A8, SPRY1, PARP12, IL6R, RIN2, BDKRB2, SQSTM1, KIT, SBK1, SERPINA1, ERAP2, NOS1AP, TRIM29, IGF2, PCK2, SGK3, INSYN2B, PRRX1, TLR2, HECW1, ABI3BP, KCND3, IFITM3, MMP3, TMEM51, NT5C1A, SLC12A7, SLC7A3, TAP1, RASEF, SCML4, PLXNC1, ADAMTS2, TAFA5, CSF1, LRRC4, CEMIP2, C1R, RHBDF2, KY, SYNJ2, IFITM1, LRFN2, ADAM8, NTRK3, PECAM1, SAA2, ASPN, RND1, SPSB1, TMC6, CCL11, CPNE7, FCAMR, UPP1, SESN2, TMEM35B, PTGIS, KRT86, NTM, TXNIP, ARRDC2, DRAM1, COL7A1, ACP5, PDGFC, ECM1, SLCO2A1, TPSB2, MT1E, KCNMB1, MICB, SP140, ADGRE1, ETV7, IGFN1, IFI44L, CNTN3, KIRREL3, SCN1B, UBA7, TMEM140, C1S, SERPINA10, GCNT3, FOSL1, CIMAP1B, CDH23, CYP27A1, WSCD2, CCN3, EPHB6, IL12RB1, DDO, KIRREL2, PSMB9, CCL7, ST3GAL1, IGF2BP1, BATF2, NUAK2, TRIM63, ZC3H12A, TMSB15A, EGFL6, PARP14, CNIH3, CXCL5, CYP1A2, DNAJB9, CNTNAP1, MAPK4, FUT9, IL27RA, IDO1, RTN4RL2, CYP26B1, DIO3, IGDCC3, CASP1, VEPH1, APOL6, TNFAIP2, MT2A, TRIM22, CEBPD, TNFRSF11B, RIPK4, APOL3, RNF144B
Column: 12868_2022_728_MOESM2_ESM.xlsx-新发现mRNA改名-Unnamed_1
Caption: To better understand the pathogenic mechanism by which SARS-CoV-**2**  Additional file 2: Table S2. Differentially expressed mRNAs (Control vs Infection)

Genes (26): ADAMTS5, ASPN, CALB1, BMP3, C11orf87, ARMH4, EMILIN3, ZNF488, H3C14, ADARB2, ARHGAP11A, ALKAL2, NPR3, FRMPD1, IQGAP2, TAFA5, TXNIP, DHCR24, SLITRK1, ART1, NTRK3, EPHB6, WSCD2, RAG2, NEUROG2, SARDH
Column: 12868_2022_Article_728.nxml--Gene_symbol; 12868_2022_Article_728.nxml--Ensembl_Gene_ID
Caption: To better understand the pathogenic mechanism by which SARS-CoV-**2**  The most significantly down-regulated mRNAs in SK-N-SH upon infectionENSG00000129744ENSG00000203811ENSG00000106123ENSG00000265972ENSG00000106819ENSG00000113389ENSG00000140538ENSG00000152785ENSG00000219438–ENSG00000198826ENSG00000139971ENSG00000145703ENSG00000189292ENSG00000075035ENSG00000178235ENSG00000154736ENSG00000116133ENSG00000265763ENSG00000178403ENSG00000123453ENSG00000185742ENSG00000104327ENSG00000070601ENSG00000175097ENSG00000183798ENSG00000185736

Genes (30): TRIM63, SAA2, PRKAR2B, C3, CXCL8, CCL20, CCL11, NPHS1, MUC5AC, HSD11B1, CXCL2, ICAM4, CSF2, CXCL10, SELE, IL1B, OAS2, CXCL6, CXCL1, DAZL, SAA1, IBSP, LCN2, CCL5, CXCL3, DAXX, CHI3L2, ZP4, MUC2, CSF3
Column: 12868_2022_Article_728.nxml--Ensembl_gene_ID

Paper: PMC9258770
